Gene lists read by software from the paper's tables and supplementary files (Rummagene). Names were converted to human gene symbols, whatever the organism studied; row order is not kept.

Genes (423): AASDHPPT, AASS, ACER3, ACP1, ACSL3, ADAMTS1, ADAMTS6, ADD3, ADGRD1, AEBP2, AFAP1, AFG3L2, AGAP3, AGPAT3, AHCTF1, AK6, AMBRA1, AMD1, AMIGO2, ANAPC13, ANKHD1, ANP32B, AP1S3, APEH, ARHGAP11A, ARHGAP35, ASPHD1, ASPNAT, ASXL1, ATP11B, ATP5MJ, ATP6V1A, ATPAF1, ATRX, BAIAP2, BCAT1, BICRAL, BOD1L1, BRIP1, BRMS1L, BTBD7, C19orf12, C1D, C1orf52, C1orf56, C2CD2, C2orf76, C9orf40, C9orf85, CADM1, CALM3, CAV1, CBFA2T2, CBL, CBX3, CBX4, CC2D2A, CCDC34, CCDC59, CCNC, CCND1, CCNT2, CDC23, CEBPG, CENPN, CEP350, CEP41, CEP70, CHAMP1, CHSY3, CIAPIN1, CIRSR, CKS2, CLCN4, CLIP4, CNOT11, CNTLN, COA5, COMMD10, COPS7B, CORO2A, CRYBG3, CSTF1, CTBP2, CUL5, DBR1, DCAF6, DCAKD, DCBLD2, DCLRE1B, DDX21, DENND1A, DENND3, DERL1, DGCR2, DGKD, DHX29, DHX30, DIO2, DNAJB1, DNAJB12, DNM2, DPH7, DPYD, DUSP11, EDRF1, EFHD2, EHBP1, EIF1, EIF3E, EIF4E2, EIF4ENIF1, ELAVL1, ELF2, EMC2, EMSY, EP400, ERBIN, FAM107B, FAM120B, FAM162A, FAT4, FBRSL1, FBXO25, FBXO33, FIGN, FKBP14, FNDC3B, FOSL2, FOXP2, FXN, FXR1, FZD1, G2E3, G3BP1, GART, GCFC2, GCLC, GDA, GMPPB, GOLPH3L, GOLT1B, GON7, GPD2, GPHN, GPRC5A, GRAMD1A, GRB10, GRK6, GSTM3, GULP1, HACD2, HAGHL, HIRA, HSPA12A, HSPBAP1, HTT, IFNAR2-IL10RB, IFT54, IGSF10, IL6R, IMMP2L, ING3, INSIG1, INTS14, JADE1, KIAA2013, KIF11, KIF13A, KIF21A, KIF3A, KIF5B, KIFC3, KITLG, KLC1, KLF6, KLHL18, KLHL29, KMT2A, LACTB, LARP6, LARP7, LEMD3, LIG4, LNX2, LPP, LSM5, LTO1, LYRM2, MAGI1, MARK1, MBP, MCAT, MED25, MESD, METTL4, MIER1, MITF, MLLT3, MLX, MORC3, MORN4, MPHOSPH6, MPHOSPH8, MRGBP, MRPL12, MRPL30, MRPL44, MSH2, MSMO1, MSX1, MYO9A, N4BP2, NDUFAF4, NEDD4L, NF1, NIPAL3, NOA1, NOL4L, NREP, NUP160, OSBPL10, PAF1, PAFAH1B1, PAK1IP1, PAN3, PANK1, PARG, PARP8, PAWR, PBX3, PC, PCGF3, PCNX1, PDXK, PDZD2, PEX14, PHB1, PHIP, PIAS1, PIGU, PIK3R4, PLEKHA5, PM20D2, PNN, PRELID2, PRH1, PRKAA1, PRKAR2A, PRPF38A, PRPF40B, PTPN9, PTPRE, PTPRK, PUM1, PXN, RAB11A, RAB4A, RABEPK, RABGGTB, RAD51C, RAI1, RAP1GAP2, RAP2A, RAPGEF6, RB1CC1, RBL1, RBM39, RC3H1, RCL1, RECK, REEP3, RFC1, RFK, RHOF, RILPL1, RIN2, RNF141, RPF1, RPGRIP1L, RPL28, RRBP1, RSPRY1, RTF1, RXYLT1, SCAMP1, SCD, SDAD1, SDE2, SEC24A, SERPINE1, SETDB1, SFSWAP, SFXN1, SGK1, SHB, SIKE1, SIN3B, SKI, SKIL, SLC12A2, SLC19A1, SLC19A2, SLC1A4, SLC2A3, SLC2A8, SLC31A1, SLC38A7, SLC7A1, SMIM10L1, SMIM13, SNAPC3, SNIP1, SNX2, SNX24, SNX25, SNX5, SNX6, SORBS2, SPC24, SPDL1, SPOPL, SPRED2, SPRING1, SRA1, SREK1IP1, SRF, SRSF11, SRSF2, STIM2, SUMO3, SUN1, SUPT5H, SWAP70, SYNJ2, SYNM, SYS1, TAF12, TATDN2, TBC1D14, TBC1D30, TBC1D9, TCAIM, TCEANC2, TDRD3, TFAP2A, TGFBR1, THRB, TIA1, TM2D2, TMA16, TMEM167A, TMEM209, TMEM216, TMEM222, TMEM47, TMEM50A, TMEM87A, TMPO, TMTC1, TNFRSF1A, TNFSF13B, TOLLIP, TPT1, TRAPPC2L, TRIM45, TROAP, TRPS1, TTC7B, TULP4, TXNDC11, TYW5, UBAP2, UBE2F, UBR1, UBR3, UCK2, UGCG, UHRF2, UNC50, UNK, UQCC1, USF3, VAC14, VCPIP1, VKORC1L1, VMA21, VTI1B, WAC, WAPL, WDPCP, WDR6, WWC2, XPO5, YIPF2, YKT6, YWHAB, ZBED11, ZBED8L, ZBTB25, ZBTB34, ZBTB35, ZBTB44, ZC3HAV1, ZCCHC10, ZCRB1, ZFAND5, ZFHX3, ZFP36L2, ZFP64, ZFPM2, ZNF106, ZNF251, ZNF260, ZNF267, ZNF281, ZNF286A, ZNF592, ZNF609, ZNF75D, ZNF830, ZRANB2, ZRANB3
Column: NIHMS1747910-supplement-2.xlsx-Table_S1A-ensembl_gene_id
Caption: of (proximal pA/distal pA) ratio between experimental conditions. All gene lists are provided in **Table S1**

Genes (422): AASDHPPT, AASS, ACER3, ACP1, ACSL3, ADAMTS1, ADAMTS6, ADD3, ADGRD1, AEBP2, AFAP1, AFG3L2, AGAP3, AGPAT3, AHCTF1, AK6, AMBRA1, AMD1, AMIGO2, ANAPC13, ANKHD1, ANP32B, AP1S3, APEH, ARHGAP11A, ARHGAP35, ASPHD1, ASPNAT, ASXL1, ATP11B, ATP5MJ, ATP6V1A, ATPAF1, ATRX, BAIAP2, BCAT1, BICRAL, BOD1L1, BRIP1, BRMS1L, BTBD7, C19orf12, C1D, C1orf52, C1orf56, C2CD2, C2orf76, C9orf40, C9orf85, CADM1, CALM3, CAV1, CBFA2T2, CBL, CBX3, CBX4, CC2D2A, CCDC34, CCDC59, CCNC, CCND1, CCNT2, CDC23, CEBPG, CENPN, CEP350, CEP41, CEP70, CHAMP1, CHSY3, CIAPIN1, CIRSR, CKS2, CLCN4, CLIP4, CNOT11, CNTLN, COA5, COMMD10, COPS7B, CORO2A, CRYBG3, CSTF1, CTBP2, CUL5, DBR1, DCAF6, DCAKD, DCBLD2, DCLRE1B, DDX21, DENND1A, DENND3, DERL1, DGCR2, DGKD, DHX29, DHX30, DIO2, DNAJB1, DNAJB12, DNM2, DPH7, DPYD, DUSP11, EDRF1, EFHD2, EHBP1, EIF1, EIF3E, EIF4E2, EIF4ENIF1, ELAVL1, ELF2, EMC2, EMSY, EP400, ERBIN, FAM107B, FAM120B, FAM162A, FAT4, FBRSL1, FBXO25, FBXO33, FIGN, FKBP14, FNDC3B, FOSL2, FOXP2, FXN, FXR1, FZD1, G2E3, G3BP1, GART, GCFC2, GCLC, GDA, GMPPB, GOLPH3L, GOLT1B, GON7, GPD2, GPHN, GPRC5A, GRAMD1A, GRB10, GRK6, GSTM3, GULP1, HACD2, HAGHL, HIRA, HSPA12A, HSPBAP1, HTT, IFT54, IGSF10, IL6R, IMMP2L, ING3, INSIG1, INTS14, JADE1, KIAA2013, KIF11, KIF13A, KIF21A, KIF3A, KIF5B, KIFC3, KITLG, KLC1, KLF6, KLHL18, KLHL29, KMT2A, LACTB, LARP6, LARP7, LEMD3, LIG4, LNX2, LPP, LSM5, LTO1, LYRM2, MAGI1, MARK1, MBP, MCAT, MED25, MESD, METTL4, MIER1, MITF, MLLT3, MLX, MORC3, MORN4, MPHOSPH6, MPHOSPH8, MRGBP, MRPL12, MRPL30, MRPL44, MSH2, MSMO1, MSX1, MYO9A, N4BP2, NDUFAF4, NEDD4L, NF1, NIPAL3, NOA1, NOL4L, NREP, NUP160, OSBPL10, PAF1, PAFAH1B1, PAK1IP1, PAN3, PANK1, PARG, PARP8, PAWR, PBX3, PC, PCGF3, PCNX1, PDXK, PDZD2, PEX14, PHB1, PHIP, PIAS1, PIGU, PIK3R4, PLEKHA5, PM20D2, PNN, PRELID2, PRH1, PRKAA1, PRKAR2A, PRPF38A, PRPF40B, PTPN9, PTPRE, PTPRK, PUM1, PXN, RAB11A, RAB4A, RABEPK, RABGGTB, RAD51C, RAI1, RAP1GAP2, RAP2A, RAPGEF6, RB1CC1, RBL1, RBM39, RC3H1, RCL1, RECK, REEP3, RFC1, RFK, RHOF, RILPL1, RIN2, RNF141, RPF1, RPGRIP1L, RPL28, RRBP1, RSPRY1, RTF1, RXYLT1, SCAMP1, SCD, SDAD1, SDE2, SEC24A, SERPINE1, SETDB1, SFSWAP, SFXN1, SGK1, SHB, SIKE1, SIN3B, SKI, SKIL, SLC12A2, SLC19A1, SLC19A2, SLC1A4, SLC2A3, SLC2A8, SLC31A1, SLC38A7, SLC7A1, SMIM10L1, SMIM13, SNAPC3, SNIP1, SNX2, SNX24, SNX25, SNX5, SNX6, SORBS2, SPC24, SPDL1, SPOPL, SPRED2, SPRING1, SRA1, SREK1IP1, SRF, SRSF11, SRSF2, STIM2, SUMO3, SUN1, SUPT5H, SWAP70, SYNJ2, SYNM, SYS1, TAF12, TATDN2, TBC1D14, TBC1D30, TBC1D9, TCAIM, TCEANC2, TDRD3, TFAP2A, TGFBR1, THRB, TIA1, TM2D2, TMA16, TMEM167A, TMEM209, TMEM216, TMEM222, TMEM47, TMEM50A, TMEM87A, TMPO, TMTC1, TNFRSF1A, TNFSF13B, TOLLIP, TPT1, TRAPPC2L, TRIM45, TROAP, TRPS1, TTC7B, TULP4, TXNDC11, TYW5, UBAP2, UBE2F, UBR1, UBR3, UCK2, UGCG, UHRF2, UNC50, UNK, UQCC1, USF3, VAC14, VCPIP1, VKORC1L1, VMA21, VTI1B, WAC, WAPL, WDPCP, WDR6, WWC2, XPO5, YIPF2, YKT6, YWHAB, ZBED11, ZBED8L, ZBTB25, ZBTB34, ZBTB35, ZBTB44, ZC3HAV1, ZCCHC10, ZCRB1, ZFAND5, ZFHX3, ZFP36L2, ZFP64, ZFPM2, ZNF106, ZNF251, ZNF260, ZNF267, ZNF281, ZNF286A, ZNF592, ZNF609, ZNF75D, ZNF830, ZRANB2, ZRANB3
Column: NIHMS1747910-supplement-2.xlsx-Table_S1A-external_gene_name
Caption: of (proximal pA/distal pA) ratio between experimental conditions. All gene lists are provided in **Table S1**

Genes (282): ABHD3, ABRAXAS2, ACP2, ADO, AKIRIN1, AKT2, ANKRD28, ANKRD49, AP5M1, APPBP2, ARFGEF1, ARL2, ARL6IP5, ARLN, ARMCX2, ARMCX3, ARMCX4, ASB6, ASXL2, ATXN1, BANP, BCLAF1, BET1, BET1L, BFAR, BNC2, BRD7, BYSL, C6orf120, C9, CABLES1, CAST, CCDC138, CCDC32, CCDC88A, CCNA2, CCNL1, CDC6, CDH24, CENPA, CENPV, CERT1, CETN2, CKAP2L, CLPX, CMBL, CMC4, COBL, COPB2, COQ4, CPNE1, CRB1, CSK, CSNK1G1, CUTC, CXorf38, CYTH2, DBF4B, DBN1, DCTN5, DGAT2, DHX8, DLG3, DNAJA2, DR1, DUSP4, ECE2, EIF5B, ELMOD2, EPHA5, ERAP1, ERCC6L2, EXOC8, EZR, FAM216A, FAM219B, FBXL3, FBXO11, FBXO28, FKBP15, FLAD1, FOSL1, FTH1, GABARAPL2, GALK2, GATC, GCLM, GEN1, GGPS1, GLS, GNAL, GPS2, GPSM1, GREM1, GRK3, GTF2A1, GTF2F2, H2AJ, HASPIN, HDAC6, HERPUD2, HEXIM1, HINT3, HJURP, HOXA9, HSD17B12, HSPA4, IBA57, IFT25, INCENP, IPO9, ISG20L2, IVNS1ABP, KANSL1L, KCTD10, KHNYN, KLF7, LACTB2, LAMTOR3, LARP4, LDB1, LGALS8, LMO7, LRCH3, LUC7L, LURAP1L, MAP3K2, MAP4, MAPK1IP1L, MCL1, MCM4, MCTS1, MEIS3, METTL21A, METTL2B, MGME1, MIS12, MKRN3, MOB4, MOSMO, MRPL15, MRPL35, MRPS30, MRPS6, MSL1, MTCH2, MTG2, MTREX, NAA35, NCAPH, NDUFA10, NECTIN3, NSUN3, NUDT3, NUMBL, OAZ2, OGG1, OIP5, OTUD7B, PACRGL, PAQR4, PARP2, PARVA, PCNX4, PDHX, PDZD8, PHF21A, PHLDA1, PHPT1, PIK3C3, PIK3R3, PKNOX1, PLAUR, PLEKHO1, PNPT1, POC1B, PPIF, PPP2R2D, PRDM2, PREP, PRKCA, PRMT2, PRP4K, PRR11, PSMD12, PTGR3, RAB22A, RAB5B, RAB7A, RABIF, RAPGEF2, RBBP6, RBM26, RBM33, RBM48, RDX, RELCH, RICTOR, RIF1, RIOK2, RITA1, RNF217, RNF41, RNFT2, RPP30, RPRD1B, RPS6KA3, RSL1D1, RSRC2, SAP30, SARS1, SCLY, SEC62, SELENOI, SESTD1, SETD4, SF1, SF3B3, SFPQ, SGTB, SHMT1, SIX4, SLC11A2, SLC25A33, SLC25A51, SLC36A4, SLC7A6OS, SLF1, SLU7, SMAD4, SMC6, SMUG1, SNORC, SOX9, SPG7, SPRED1, SRFBP1, SRSF7, STBD1, STK4, TAF11, TBL2, TEX264, TGIF1, THAP6, THUMPD3, TMEM127, TMEM161B, TMEM184C, TMEM223, TOR1AIP2, TOX4, TRAPPC8, TRIM8, TRMT5, TSEN2, TTC17, TTC28, TTC9C, TTK, TWIST1, UBE2D1, UBE4B, UBQLN1, UBTF, UTP23, VPS35L, VPS37A, WDR12, WDR4, WDR41, WEE1, WWC1, XPO7, ZBTB8A, ZC3H8, ZCCHC2, ZNF175, ZNF326, ZNF33A, ZNHIT6, ZZZ3
Column: NIHMS1747910-supplement-2.xlsx-Table_S1B-ensembl_gene_id
Caption: of (proximal pA/distal pA) ratio between experimental conditions. All gene lists are provided in **Table S1**

Genes (280): ABHD3, ABRAXAS2, ACP2, ADO, AKIRIN1, AKT2, ANKRD28, ANKRD49, AP5M1, APPBP2, ARFGEF1, ARL2, ARL6IP5, ARLN, ARMCX2, ARMCX3, ARMCX4, ASB6, ASXL2, ATXN1, BANP, BCLAF1, BET1, BET1L, BFAR, BNC2, BRD7, BYSL, C6orf120, C9, CABLES1, CAST, CCDC138, CCDC32, CCDC88A, CCNA2, CCNL1, CDC6, CDH24, CENPA, CENPV, CERT1, CETN2, CKAP2L, CLPX, CMBL, CMC4, COBL, COPB2, COQ4, CPNE1, CRB1, CSK, CSNK1G1, CUTC, CXorf38, CYTH2, DBF4B, DBN1, DCTN5, DGAT2, DHX8, DLG3, DNAJA2, DR1, DUSP4, ECE2, EIF5B, ELMOD2, EPHA5, ERAP1, ERCC6L2, EXOC8, EZR, FAM216A, FAM219B, FBXL3, FBXO11, FBXO28, FKBP15, FLAD1, FOSL1, FTH1, GABARAPL2, GALK2, GATC, GCLM, GEN1, GGPS1, GLS, GNAL, GPS2, GPSM1, GREM1, GRK3, GTF2A1, GTF2F2, H2AJ, HASPIN, HDAC6, HERPUD2, HEXIM1, HINT3, HJURP, HOXA9, HSD17B12, HSPA4, IBA57, IFT25, INCENP, IPO9, ISG20L2, IVNS1ABP, KANSL1L, KCTD10, KHNYN, KLF7, LACTB2, LAMTOR3, LARP4, LDB1, LGALS8, LMO7, LRCH3, LUC7L, LURAP1L, MAP3K2, MAP4, MAPK1IP1L, MCL1, MCM4, MCTS1, MEIS3, METTL21A, METTL2B, MGME1, MIS12, MKRN3, MOB4, MOSMO, MRPL15, MRPL35, MRPS30, MRPS6, MSL1, MTCH2, MTG2, MTREX, NAA35, NCAPH, NDUFA10, NECTIN3, NSUN3, NUDT3, NUMBL, OAZ2, OGG1, OIP5, OTUD7B, PACRGL, PAQR4, PARP2, PARVA, PCNX4, PDHX, PDZD8, PHF21A, PHLDA1, PHPT1, PIK3C3, PIK3R3, PKNOX1, PLAUR, PLEKHO1, PNPT1, POC1B, PPIF, PPP2R2D, PRDM2, PREP, PRKCA, PRMT2, PRP4K, PRR11, PSMD12, PTGR3, RAB22A, RAB5B, RAB7A, RABIF, RAPGEF2, RBBP6, RBM26, RBM33, RBM48, RDX, RELCH, RICTOR, RIF1, RIOK2, RITA1, RNF217, RNF41, RNFT2, RPP30, RPRD1B, RPS6KA3, RSL1D1, RSRC2, SAP30, SCLY, SEC62, SELENOI, SESTD1, SETD4, SF1, SF3B3, SFPQ, SGTB, SHMT1, SIX4, SLC11A2, SLC25A33, SLC25A51, SLC36A4, SLC7A6OS, SLF1, SLU7, SMAD4, SMC6, SMUG1, SNORC, SOX9, SPG7, SPRED1, SRFBP1, SRSF7, STBD1, STK4, TAF11, TBL2, TEX264, TGIF1, THAP6, THUMPD3, TMEM127, TMEM161B, TMEM184C, TMEM223, TOR1AIP2, TOX4, TRAPPC8, TRIM8, TRMT5, TSEN2, TTC17, TTC28, TTC9C, TTK, TWIST1, UBE2D1, UBE4B, UBQLN1, UBTF, UTP23, VPS35L, VPS37A, WDR12, WDR4, WDR41, WEE1, WWC1, XPO7, ZBTB8A, ZC3H8, ZCCHC2, ZNF175, ZNF326, ZNF33A, ZNHIT6
Column: NIHMS1747910-supplement-2.xlsx-Table_S1B-external_gene_name
Caption: of (proximal pA/distal pA) ratio between experimental conditions. All gene lists are provided in **Table S1**

Genes (217): AASS, ACOT9, ACSL3, AEBP2, AFG3L2, AGAP3, AK6, ALDH5A1, AMIGO2, ANAPC13, APH1B, ARHGAP11A, ARHGAP21, ARHGAP26, ARSA, ASXL1, ATG7, ATP11B, ATP5MJ, ATXN1L, BICRAL, BOD1L1, BTBD7, C19orf53, C1D, C1orf56, C2CD2, C9orf40, CBX3, CBX4, CCNC, CCNT2, CDC23, CENPN, CEP89, CHAMP1, CLCN7, CLPB, CNN3, COA3, COA5, COTL1, COX5A, CRLS1, CSKMT, CSNK1E, DBR1, DCBLD2, DERL1, DHRS3, DHX30, DLGAP5, DPYD, DUSP11, EGLN1, EHMT1, EIF3E, FAM117A, FBXL5, FNBP4, FTSJ3, FZD1, GLCE, GLG1, GMPPB, GNPDA1, GOLT1B, GPRC5A, GPX8, GRAMD2B, GRK6, GSR, HACD2, HEATR5A, HIRA, HSF2, HTT, IFNAR2-IL10RB, IL18R1, IL6R, IMPACT, JADE1, KDM3A, KIF11, KIF13A, KLHL18, KPNA4, LACTB, LARP6, LEMD3, LMAN2L, LPP, LRRC8C, LRRFIP2, LTAP1, MAPDA, MED25, MESD, MLX, MORN4, MPHOSPH6, MRPS16, MRS2, MSH2, MSMO1, MTMR9, NEDD4L, NOL4L, NREP, NRP1, OAS1, OGA, ORC5, PAF1, PARD6B, PAWR, PBX3, PDE1C, PDP1, PEX14, PHF10, PIGH, PIK3R4, PM20D2, PNN, POLR3C, PRPF40B, PTPN9, PTPRE, PURA, PXYLP1, RAB11A, RAB2A, RAB4A, RABGAP1, RAD51C, RAI1, RALGAPB, RB1CC1, RBM14-RBM4, RBM39, RCC1, RCL1, RDH14, RELT, RFC1, RILPL1, RIN2, ROCK2, RPF1, RPL13, RPL22, SCAMP1, SCAMP2, SCD, SDAD1, SEC24A, SFSWAP, SFXN1, SGK1, SIN3B, SLC1A4, SMIM10L1, SMIM13, SNAPC3, SNIP1, SNX24, SNX25, SNX5, SPDL1, SPRED2, SRA1, SRSF2, SSH2, STIM2, STRBP, SUN1, SUPT5H, SWAP70, TBC1D9, TCAIM, TENT4B, TFAP2A, TIA1, TIAM2, TIMP3, TMCO4, TMED5, TMEM185B, TMPO, TROAP, TSLIG1, UBA52, UBE2Q1, UBR3, UGCG, UNC50, UQCC1, VAX2, VMA21, WAC, WDR6, XPO1, XPO5, YTHDC2, ZBED11, ZBED8L, ZBTB25, ZBTB35, ZBTB44, ZCCHC10, ZFAND5, ZNF138, ZNF684, ZNF75D, ZNF777, ZRANB3
Column: NIHMS1747910-supplement-2.xlsx-Table_S1C-ensembl_gene_id
Caption: of (proximal pA/distal pA) ratio between experimental conditions. All gene lists are provided in **Table S1**

Genes (216): AASS, ACOT9, ACSL3, AEBP2, AFG3L2, AGAP3, AK6, ALDH5A1, AMIGO2, ANAPC13, APH1B, ARHGAP11A, ARHGAP21, ARHGAP26, ARSA, ASXL1, ATG7, ATP11B, ATP5MJ, ATXN1L, BICRAL, BOD1L1, BTBD7, C19orf53, C1D, C1orf56, C2CD2, C9orf40, CBX3, CBX4, CCNC, CCNT2, CDC23, CENPN, CEP89, CHAMP1, CLCN7, CLPB, CNN3, COA3, COA5, COTL1, COX5A, CRLS1, CSKMT, CSNK1E, DBR1, DCBLD2, DERL1, DHRS3, DHX30, DLGAP5, DPYD, DUSP11, EGLN1, EHMT1, EIF3E, FAM117A, FBXL5, FNBP4, FTSJ3, FZD1, GLCE, GLG1, GMPPB, GNPDA1, GOLT1B, GPRC5A, GPX8, GRAMD2B, GRK6, GSR, HACD2, HEATR5A, HIRA, HSF2, HTT, IL18R1, IL6R, IMPACT, JADE1, KDM3A, KIF11, KIF13A, KLHL18, KPNA4, LACTB, LARP6, LEMD3, LMAN2L, LPP, LRRC8C, LRRFIP2, LTAP1, MAPDA, MED25, MESD, MLX, MORN4, MPHOSPH6, MRPS16, MRS2, MSH2, MSMO1, MTMR9, NEDD4L, NOL4L, NREP, NRP1, OAS1, OGA, ORC5, PAF1, PARD6B, PAWR, PBX3, PDE1C, PDP1, PEX14, PHF10, PIGH, PIK3R4, PM20D2, PNN, POLR3C, PRPF40B, PTPN9, PTPRE, PURA, PXYLP1, RAB11A, RAB2A, RAB4A, RABGAP1, RAD51C, RAI1, RALGAPB, RB1CC1, RBM14-RBM4, RBM39, RCC1, RCL1, RDH14, RELT, RFC1, RILPL1, RIN2, ROCK2, RPF1, RPL13, RPL22, SCAMP1, SCAMP2, SCD, SDAD1, SEC24A, SFSWAP, SFXN1, SGK1, SIN3B, SLC1A4, SMIM10L1, SMIM13, SNAPC3, SNIP1, SNX24, SNX25, SNX5, SPDL1, SPRED2, SRA1, SRSF2, SSH2, STIM2, STRBP, SUN1, SUPT5H, SWAP70, TBC1D9, TCAIM, TENT4B, TFAP2A, TIA1, TIAM2, TIMP3, TMCO4, TMED5, TMEM185B, TMPO, TROAP, TSLIG1, UBA52, UBE2Q1, UBR3, UGCG, UNC50, UQCC1, VAX2, VMA21, WAC, WDR6, XPO1, XPO5, YTHDC2, ZBED11, ZBED8L, ZBTB25, ZBTB35, ZBTB44, ZCCHC10, ZFAND5, ZNF138, ZNF684, ZNF75D, ZNF777, ZRANB3
Column: NIHMS1747910-supplement-2.xlsx-Table_S1C-external_gene_name
Caption: of (proximal pA/distal pA) ratio between experimental conditions. All gene lists are provided in **Table S1**

Genes (200): ACP2, AMOTL1, ANKRD28, ANKRD49, AP5M1, ARFGEF1, ARHGEF40, ARL2, ARL6IP5, ATF7IP, AVL9, BCLAF1, BET1L, BFAR, BRD7, BYSL, C6orf120, CAMTA1, CBFB, CCDC32, CDC6, CDH24, CENPA, CENPU, CEP63, CERT1, CFLAR, CHCHD7, CIBAR1, CIP2A, CKAP2L, CKS1B, CMBL, COPB2, COX11, CSK, CSTF2, DBF4B, DBN1, DCAF13, DDHD1, DKK1, DNAJA1, DUSP4, ECPAS, EIF5B, ELOVL6, ENY2, ESCO2, EXOC8, EZR, FAM110A, FBXL18, FBXL3, FBXO28, FBXW8, FCF1, FKBP15, FKBP3, GALK2, GCLM, GEN1, GJC1, GLIPR1, GOLGA7, GPALPP1, GPAT4, GPR137B, GPS2, GTF2F2, GTF2IRD2B, GTF3C2, HELLS, HERPUD2, HEXIM1, HNRNPH1, HSD17B12, HSPA4, IFT25, INCENP, ITPRIP, JADE2, JMJD6, KAZALD1, KHNYN, KPNB1, LACTB2, LDB1, LRRC59, MAPK1IP1L, MCL1, MCM4, MCTS1, MELTF, MGAT5, MIMS2, MIS12, MKRN3, MOB4, MOSMO, MRPL15, MRPS10, MRPS30, MRPS6, MSL1, MTMR3, MZT1, NBDY, NCAPH, NDFIP2, NDUFA10, NOC3L, NOLC1, NOPCHAP1, NSD3, NSUN3, NUDT3, OGG1, OTUD7B, PAICS, PAPOLA, PARVA, PDHX, PHF21A, PLEKHO1, PNPT1, POC1B, PPP2R2D, PPP3CB, PRP4K, PRR11, PRSS23, PSMC6, PSMD12, PSMD14, PSPH, PTGR3, RAB22A, RAB5B, RAB7A, RARA, RBM33, RBM48, RIF1, RITA1, RMDN3, RNF217, RPP30, RPRD1B, SCLY, SCRN3, SEC11A, SEC62, SEPTIN8, SETD4, SF3B3, SFPQ, SGTB, SIX4, SLC11A2, SLC25A51, SLC35A2, SLC36A4, SLF1, SLFN5, SMAD4, SMAD5, SMC6, SMUG1, SNRNP40, SPOUT1, SRFBP1, SRSF7, STBD1, STK39, STK4, STRA6, TBL2, TEX264, THUMPD3, TLR3, TMEM106B, TMEM161B, TMEM50B, TRUB2, TTC17, TWIST1, UBASH3B, UBQLN1, USP46, UTP23, VPS37A, WDR12, WEE1, YY1, ZBTB8A, ZCCHC2, ZNF175, ZNF207, ZNF326
Column: NIHMS1747910-supplement-2.xlsx-Table_S1D-ensembl_gene_id; NIHMS1747910-supplement-2.xlsx-Table_S1D-external_gene_name
Caption: of (proximal pA/distal pA) ratio between experimental conditions. All gene lists are provided in **Table S1**

Genes (130): AASS, ACSL3, AEBP2, AFG3L2, AGAP3, AK6, AMIGO2, ANAPC13, ARHGAP11A, ASXL1, ATP11B, ATP5MJ, BICRAL, BOD1L1, BTBD7, C1D, C1orf56, C2CD2, C9orf40, CBX3, CBX4, CCNC, CCNT2, CDC23, CENPN, CHAMP1, COA5, DBR1, DCBLD2, DERL1, DHX30, DPYD, DUSP11, EIF3E, FZD1, GMPPB, GOLT1B, GPRC5A, GRK6, HACD2, HIRA, HTT, IFNAR2-IL10RB, IL6R, JADE1, KIF11, KIF13A, KLHL18, LACTB, LARP6, LEMD3, LPP, MED25, MESD, MLX, MORN4, MPHOSPH6, MSH2, MSMO1, NEDD4L, NOL4L, NREP, PAF1, PAWR, PBX3, PEX14, PIK3R4, PM20D2, PNN, PRPF40B, PTPN9, PTPRE, RAB11A, RAB4A, RAD51C, RAI1, RB1CC1, RBM39, RCL1, RFC1, RILPL1, RIN2, RPF1, SCAMP1, SCD, SDAD1, SEC24A, SFSWAP, SFXN1, SGK1, SIN3B, SLC1A4, SMIM10L1, SMIM13, SNAPC3, SNIP1, SNX24, SNX25, SNX5, SPDL1, SPRED2, SRA1, SRSF2, STIM2, SUN1, SUPT5H, SWAP70, TBC1D9, TCAIM, TFAP2A, TIA1, TMPO, TROAP, UBR3, UGCG, UNC50, UQCC1, VMA21, WAC, WDR6, XPO5, ZBED11, ZBED8L, ZBTB25, ZBTB35, ZBTB44, ZCCHC10, ZFAND5, ZNF75D, ZRANB3
Column: NIHMS1747910-supplement-2.xlsx-Table_S1E-ensembl_gene_id
Caption: of (proximal pA/distal pA) ratio between experimental conditions. All gene lists are provided in **Table S1**

Genes (129): AASS, ACSL3, AEBP2, AFG3L2, AGAP3, AK6, AMIGO2, ANAPC13, ARHGAP11A, ASXL1, ATP11B, ATP5MJ, BICRAL, BOD1L1, BTBD7, C1D, C1orf56, C2CD2, C9orf40, CBX3, CBX4, CCNC, CCNT2, CDC23, CENPN, CHAMP1, COA5, DBR1, DCBLD2, DERL1, DHX30, DPYD, DUSP11, EIF3E, FZD1, GMPPB, GOLT1B, GPRC5A, GRK6, HACD2, HIRA, HTT, IL6R, JADE1, KIF11, KIF13A, KLHL18, LACTB, LARP6, LEMD3, LPP, MED25, MESD, MLX, MORN4, MPHOSPH6, MSH2, MSMO1, NEDD4L, NOL4L, NREP, PAF1, PAWR, PBX3, PEX14, PIK3R4, PM20D2, PNN, PRPF40B, PTPN9, PTPRE, RAB11A, RAB4A, RAD51C, RAI1, RB1CC1, RBM39, RCL1, RFC1, RILPL1, RIN2, RPF1, SCAMP1, SCD, SDAD1, SEC24A, SFSWAP, SFXN1, SGK1, SIN3B, SLC1A4, SMIM10L1, SMIM13, SNAPC3, SNIP1, SNX24, SNX25, SNX5, SPDL1, SPRED2, SRA1, SRSF2, STIM2, SUN1, SUPT5H, SWAP70, TBC1D9, TCAIM, TFAP2A, TIA1, TMPO, TROAP, UBR3, UGCG, UNC50, UQCC1, VMA21, WAC, WDR6, XPO5, ZBED11, ZBED8L, ZBTB25, ZBTB35, ZBTB44, ZCCHC10, ZFAND5, ZNF75D, ZRANB3
Column: NIHMS1747910-supplement-2.xlsx-Table_S1E-external_gene_name
Caption: of (proximal pA/distal pA) ratio between experimental conditions. All gene lists are provided in **Table S1**

Genes (117): ACP2, ANKRD28, ANKRD49, AP5M1, ARFGEF1, ARL2, ARL6IP5, BCLAF1, BET1L, BFAR, BRD7, BYSL, C6orf120, CCDC32, CDC6, CDH24, CENPA, CERT1, CKAP2L, CMBL, COPB2, CSK, DBF4B, DBN1, DUSP4, EIF5B, EXOC8, EZR, FBXL3, FBXO28, FKBP15, GALK2, GCLM, GEN1, GPS2, GTF2F2, HERPUD2, HEXIM1, HSD17B12, HSPA4, IFT25, INCENP, KHNYN, LACTB2, LDB1, MAPK1IP1L, MCL1, MCM4, MCTS1, MIS12, MKRN3, MOB4, MOSMO, MRPL15, MRPS30, MRPS6, MSL1, NCAPH, NDUFA10, NSUN3, NUDT3, OGG1, OTUD7B, PARVA, PDHX, PHF21A, PLEKHO1, PNPT1, POC1B, PPP2R2D, PRP4K, PRR11, PSMD12, PTGR3, RAB22A, RAB5B, RAB7A, RBM33, RBM48, RIF1, RITA1, RNF217, RPP30, RPRD1B, SCLY, SEC62, SETD4, SF3B3, SFPQ, SGTB, SIX4, SLC11A2, SLC25A51, SLC36A4, SLF1, SMAD4, SMC6, SMUG1, SRFBP1, SRSF7, STBD1, STK4, TBL2, TEX264, THUMPD3, TMEM161B, TTC17, TWIST1, UBQLN1, UTP23, VPS37A, WDR12, WEE1, ZBTB8A, ZCCHC2, ZNF175, ZNF326
Column: NIHMS1747910-supplement-2.xlsx-Table_S1F-ensembl_gene_id; NIHMS1747910-supplement-2.xlsx-Table_S1F-external_gene_name
Caption: of (proximal pA/distal pA) ratio between experimental conditions. All gene lists are provided in **Table S1**

Genes (313): ABCB8, ABCB9, ABI2, ACP1, ACSL3, ADGRD1, AGBL5, AIFM2, AK2, AK6, AKR1B1, ANAPC16, ANAPC7, ANKRD10, ANKRD16, ANKRD49, ANTXR1, ANXA2, ARL3, ARV1, ASXL1, ATF7-NPFF, ATP10D, ATP6V0E1, AVEN, BAG2, BBX, BCLAF1, BET1L, BFAR, BICD1, BMPR2, BNIP3, BYSL, C6orf62, CA2, CALM3, CCDC107, CCDC14, CD302, CDADC1, CDC23, CENPL, CENPN, CEP104, CGGBP1, CHAMP1, CKAP2L, CKS1B, CLPB, COQ4, COTL1, CSNK2A2, CTNNBIP1, CTSC, CWC22, DCAF11, DCAF13, DCTN5, DDA1, DGCR2, DHX30, DIAPH2, DKK3, DLGAP5, DNAJA1, DNAL4, DNM2, DNPEP, DOCK9, DOT1L, DPH7, DUS4L, EDRF1, EIF4E2, ELAPOR2, ELOB, ELOVL6, EMC2, ERAP1, ERLIN2, ERP44, EXOC2, EXOG, FAM120AOS, FAM20C, FAP, FARP1, FAT4, FBXL3, FBXO3, FNTA, GART, GATAD2A, GBE1, GCFC2, GCLM, GEMIN6, GFM1, GLI1, GLS, GM2A, GOLPH3L, GPNMB, GPR37, GPX8, GRK6, GSK3B, GSTM4, H2AZ2, H2BC11, HDAC8, HDLBP, HEATR5A, HELQ, HFE, HNRNPA1, HSPA4, HTT, IDS, IFNAR2-IL10RB, IFT43, IGSF10, IL11, IRS1, JPT1, KANSL1L, KCNK2, KDSR, KHSRP, KIFC3, KLHL42, LACTB, LAMP2, LARP6, LPCAT2, LSM5, LTAP1, LYRM2, MAN1A2, MAPK14, MAPRE2, MARCHF6, MAT2B, MBOAT2, MCMBP, MEF2A, METTL2A, MKLN1, MKRN1, MLLT6, MORN4, MPRIP, MRPL51, MTHFD2, MTHFD2L, MXRA7, MYNN, NAA35, NBDY, NCBP3, NDST3, NGRN, NHLRC3, NLRC5, NMT2, NRP1, NT5E, NUB1, NUP37, NUP50, OAZ1, OFD1, OPTN, OSMR, OXCT1, PAK1, PCGF3, PCM1, PDGFA, PDHX, PDP1, PFDN4, PGAP6, PHTF1, PHTF2, PIGX, PIK3C3, PNN, POC5, PPP1R7, PPP1R8, PPP3CB, PPP4R2, PRDM2, PTAR1, PTP4A1, PTS, RAB22A, RAB2A, RAB4A, RAB5B, RAB6A, RABGGTB, RAD51C, RAN, RANBP2, RBBP4, RBBP6, RBM23, RCC1, RECK, REEP3, RNASEH2C, RNF187, RNF41, RNMT, RO60, RPA3, RPGRIP1L, RPL28, RSL1D1, SAV1, SAXO6, SCAMP2, SCD, SCLT1, SEC62, SEM1, SEPHS1, SERPINE1, SETBP1, SHROOM3, SIN3B, SIRPA, SKIL, SLC11A2, SLC25A37, SLC25A46, SLC30A5, SLC35F3, SLC4A7, SLC9D1, SLF1, SLFN5, SNF8, SNRPF, SOCS6, SPAG1, SPIN3, SPRED2, SREBF1, SRP72, SRSF7, SSH1, ST7, STBD1, STK39, STX8, SUN1, SUPT7L, SWAP70, TAB1, TAF8, TBC1D20, TBC1D9B, TBPL1, TCAIM, TFPI, THAP6, TIMM17A, TIMP3, TKT, TMC6, TMCO4, TMED5, TMEM106B, TMEM184C, TMEM222, TMEM50A, TMPO, TMTC3, TOR1A, TPBG, TRA2A, TSC1, TTC14, TUBGCP3, TXNDC11, UBAP2L, UBASH3B, UBE2Q1, UBL3, UBTF, UBXN2B, UQCC1, USP33, VOPP1, VPS36, XPOT, YWHAB, ZBED11, ZC3H8, ZCCHC2, ZDHHC24, ZG16B, ZMYM3, ZNF24, ZNF264, ZNF480, ZNF585B, ZNF875, ZRANB3
Column: NIHMS1747910-supplement-2.xlsx-Table_S1G-ensembl_gene_id
Caption: of (proximal pA/distal pA) ratio between experimental conditions. All gene lists are provided in **Table S1**

Paper: PMC8580136 (part 1 of 2)
